Source: Rummagene, which extracts columns of genes from supplementary tables. Genes are given as human symbols even where the study used another organism, and not in the table's order.

Genes (13): RPS15, RPS16, RPS17, RPS18, RPS19, RPS20, RPS21, RPS23, RPS24, RPS25, RPS26, RPS27, RPS28
Column: mmc1.pdf-2-S29

Paper: PMC11369964
